Gene lists read by software from the paper's tables and supplementary files (Rummagene). Names were converted to human gene symbols, whatever the organism studied; row order is not kept.

Genes (10): PTPRC STAT1 CCR5 CD19 GZMB LCK CCL5 CXCL9 CD2 CXCL10
Column: medscimonit-25-2246.nxml--Gene_ID
Caption: genes identified were PTPRC, CD19, LCK, CD2, CCL5, CCR5, CXCL10, STAT1, GZMB, and CXCL9 (**Table 3**)  Top ten genes with the highest degree of interaction in the protein-protein interaction (PPI) networkPTPRCCD19LCKCD2CCL5CCR5CXCL10STAT1GZMBCXCL9

Paper: PMC6448456
